Paper: PMC7191724
Source: Rummagene, which extracts columns of genes from supplementary tables. Genes are given as human symbols even where the study used another organism, and not in the table's order.

Column: 12864_2020_6751_MOESM8_ESM.xlsx-Sheet1-Unnamed_1
Caption: 4, and their interaction network was generated using STRING software. In total, we identified 11**8**  Additional file 8. Muscle development -related DMGs target genes in muscle between Fetus and Adult Hu sheep
Genes (141): KIT, LAMB3, AVPR1A, ARHGEF19, MYF6, MAFF, ERBB3, CLIP2, DIAPH3, COL13A1, EDNRB, COL19A1, MEGF10, SOX11, ACTB, INHBA, PPP1R3B, ABI2, PTPRR, IRF2BPL, EMILIN3, ZNF469, MSC, HADHB, EXOC3L2, THEM4, HEYL, RYR3, GPD1, CDK6, LAMA1, COL21A1, SERPINE1, PRKCQ, CASP3, EDNRA, CBX2, IGFBP3, CHEK2, MYL10, FZD1, HSPA1A, PLA2G2C, MAPT, FHL2, COL6A6, SOX4, KCNT1, NPR3, SORCS2, FGFRL1, PLAGL1, ELN, COL15A1, COL16A1, MBOAT2, RAMP1, OTOG, FADS1, QSOX1, PDE4A, LPIN1, NR2F1, COL3A1, IGFN1, MEOX1, RRM2, WNT2, FBN3, SCD5, FBP2, ADORA1, SHMT1, BTG2, PLN, RTL1, AXIN2, ETNPPL, GPX3, EPB41L3, MYBL2, COL5A2, ITGA9, COL11A1, PPIF, PHGDH, IQGAP3, MYOG, GNG4, BRCA1, GOT2, C1QTNF7, HACD1, WNT2B, LMF1, FZD2, ADRB2, FGFR4, RCAN1, FGFR2, CHRNA1, CHGA, ATF3, ME1, NOS1, COLQ, DIAPH1, FOS, SIX2, PHKA1, PTGES, RASGRP2, NR4A1, PRDM11, SMAD9, TUBA4A, PALD1, RNF112, ITGA1, AP5B1, SSX2IP, NLRC5, PITX2, NYAP1, DUSP5, COL14A1, PRR5, ADIPOQ, FBN2, GTF2IRD1, CAV3, CCNA2, COL24A1, COL1A2, MDFI, PPP2R2B, ASB2, NOS2, PAX7, DLK1, AGPAT4

Column: 12864_2020_6751_MOESM1_ESM.docx-0-Primer_Names
Caption: Mix (Roche Applied Science, Mannheim, Germany). The gene primers are listed in Additional file **1**  Additional file 1. Primers for qRT-PCR
Genes (13): DIAPH1, DNMT3B, ADIPOQ, DNMT1, DNMT3A, ITGA1, NR4A1, GAPDH, MAPT, MYOG, DLK1, CCNA2, COL1A2
